Source: Rummagene, which extracts columns of genes from supplementary tables. Genes are given as human symbols even where the study used another organism, and not in the table's order.

Genes (47): AURKB, ADH1A, ASCL4, AKT1, B2M, BAD, BCR, BLM, BAX, ARAF, AR, ADH1B, ATM, BRCA1, ATR, BRAF, BAK1, BIRC3, ARID1B, APC, AMER1, BRCA2, ALDH2, AXIN2, BARD1, AKT3, ADH1C, AIP, ADGRB3, BRD4, AXL, ASXL1, ATRX, BCL2L11, ALK, ARID2, BMPR1A, ABCB4, BCL2, ATF1, AURKA, ARID5B, AKT2, ABCC2, ATIC, ARID1A, BAP1
Column: Table_1.docx-0-ABCB1
Caption: Inc. A complete list of the genes included in the NGS panel was in **Supplementary Table 1**  Click here for additional data file

Genes (43): CHD4, CDKN1A, CDKN1B, CHEK2, CDK12, CUX1, CDK6, CYP2A13, CDKN2A, CDKN2B, CDK10, CSF1R, BTK, CUL3, CASP8, CD274, CDA, CYP2A7, CRKL, CBL, CD74, CTLA4, CCND1, CYLD, CEBPA, CDK4, CTCF, CHEK1, CDKN2C, CEP57, CBLB, CCNE1, CTNNB1, CREBBP, CDKN1C, BTG2, CDC73, CYP2A6, CXCR4, CDK8, CDH1, CYP19A1, BUB1B
Column: Table_1.docx-0-BRIP1
Caption: Inc. A complete list of the genes included in the NGS panel was in **Supplementary Table 1**  Click here for additional data file

Genes (46): DAXX, EXT1, ERBB2, FANCA, ERCC3, ETV1, ERCC1, FANCG, EGFR, EZH2, ERCC4, FANCI, FANCF, ESR1, FAT1, FANCE, ETV4, EPAS1, EPHB2, CYP3A5, DPYD, DUSP2, EML4, EWSR1, EPHA2, EPCAM, DNMT3A, DLL3, EPHA3, FANCM, ERBB3, FANCL, EP300, DICER1, FANCC, DHFR, ETV6, ERCC5, EPHA5, ERBB4, DDR2, ERBIN, FANCD2, EXT2, DENND1A, ERCC2
Column: Table_1.docx-0-CYP2D6
Caption: Inc. A complete list of the genes included in the NGS panel was in **Supplementary Table 1**  Click here for additional data file

Genes (47): GATA6, HDAC9, HRAS, HGF, GATA4, IDH2, GSTT1, FRG1, GNAS, IDH1, HSD3B1, HNF1B, GSTM4, GATA1, HDAC2, IKZF1, GSTM1, IGF1R, GATA3, FGFR4, FH, GSTM5, GRIN2A, FLT1, FGFR2, FOXP1, IFNGR1, GNA11, FGF19, FLT4, GRM3, IFNG, HLA-A, GSTP1, FLT3, GRM8, HNF1A, INPP4B, IL7R, GNAQ, IKBKE, FGFR1, FLCN, FOXA1, IGF2, GATA2, FGFR3
Column: Table_1.docx-0-FBXW7
Caption: Inc. A complete list of the genes included in the NGS panel was in **Supplementary Table 1**  Click here for additional data file

Genes (47): KMT2D, JUN, MEF2B, JARID2, MITF, LMO1, KRAS, MEN1, KMT2A, JAK1, MAP2K4, MED12, LRP1B, KITLG, JAK3, KDR, MAP2K1, KIT, MLH3, MPL, MDM4, LZTR1, MDM2, MLLT3, KLLN, MAP3K4, LHCGR, MAP2K2, KMT2B, KMT2C, MAP4K3, MLH1, MLLT1, LYN, AFDN, JAK2, KIF1B, KEAP1, KIF5B, MGMT, MCL1, MET, KDM5A, MECOM, KDM6A, MAP3K1, MAX
Column: Table_1.docx-0-IRF2
Caption: Inc. A complete list of the genes included in the NGS panel was in **Supplementary Table 1**  Click here for additional data file

Genes (47): PDE11A, NOTCH1, NRG1, PAX5, NF2, PDGFRB, NTRK3, MYC, NQO1, PDCD1, NPM1, MSH2, MYH9, NAT1, MTHFR, PIK3C3, PDK1, PHOX2B, PGR, NCOR1, NBN, PDCD1LG2, PALB2, PAK3, PBRM1, NKX2-1, NOTCH3, NOTCH2, NF1, MYCL, NFE2L2, NSD1, MTOR, NTRK2, MYCN, NKX2-4, MYD88, NTRK1, MSH6, PARP1, NFKBIA, NRAS, PARP2, PALLD, PRKN, PDGFRA, MUTYH
Column: Table_1.docx-0-MRE11A
Caption: Inc. A complete list of the genes included in the NGS panel was in **Supplementary Table 1**  Click here for additional data file

Genes (47): RB1, RAD54L, PRDM1, PPP2R1A, PRKCI, RELN, RAF1, RAD51, RARG, PRKACA, PLAG1, RHOA, RAC1, RAC3, RECQL4, PRF1, POLD1, PKHD1, RARA, PRSS1, PMS1, PRSS3, PTPN11, PIK3R1, QKI, POLH, PTEN, RAD51D, PRKACG, PTK2, PIK3R2, PTCH1, RAD51B, RAD51C, POLE, PMS2, POT1, PLK1, POLD3, PRKDC, PTPRD, RET, PPARD, PTPN13, RAD50, RASGEF1A, PRKAR1A
Column: Table_1.docx-0-PIK3CA
Caption: Inc. A complete list of the genes included in the NGS panel was in **Supplementary Table 1**  Click here for additional data file

Genes (46): TEKT4, RRM1, RPTOR, SOS1, SOX21, SDHC, SGK1, SLC7A8, SBDS, SOX2, SDHD, SDHB, SOX14, SLC3A2, SPOP, SEPTIN9, STAG2, SETBP1, SOX1, SETD2, SRC, SPRY4, TAP1, SMO, SRY, SF3B1, STT3A, SDHA, SUFU, SMAD3, TEK, STAT3, SMAD2, SLC34A2, SMAD4, RUNX1, STK11, SDC4, RUNX1T1, SMARCA4, RNF43, TAP2, SMAD7, ROS1, STMN1, SMARCB1
Column: Table_1.docx-0-RICTOR
Caption: Inc. A complete list of the genes included in the NGS panel was in **Supplementary Table 1**  Click here for additional data file

Genes (40): WT1, U2AF1, TUBB6, TSC1, TP53, TP63, TYMS, TNFAIP3, TUBB3, TSC2, TNFRSF14, TOP1, TSHR, WRN, ZNF217, VAMP2, CCN6, TNFSF11, TNFRSF19, TMEM127, YAP1, VHL, UGT1A1, TUBB4A, VEGFA, ZNF703, TPMT, TET2, XPA, TNFRSF11A, TGFBR2, TUBB4B, THADA, TMPRSS2, XPC, ZNF2, TOP2A, WAS, TTF1, XRCC1
Column: Table_1.docx-0-TERT
Caption: Inc. A complete list of the genes included in the NGS panel was in **Supplementary Table 1**  Click here for additional data file

Paper: PMC8030263
